Source: Rummagene, which extracts columns of genes from supplementary tables. Genes are given as human symbols even where the study used another organism, and not in the table's order.

Genes (5): F9, F7, ATP5PF, TNFRSF11A, F8
Column: sensors-23-00755.nxml--F
Caption: NCAAO algorithm was tested by high-dimensional multimodal functions, and the results are shown in **Table 6**  The comparison of obtained solutions for multimodal functionsF6STD30100F7F8F9RANK

Paper: PMC9863427
